Paper: PMC9477010
Source: Rummagene, which extracts columns of genes from supplementary tables. Genes are given as human symbols even where the study used another organism, and not in the table's order.

Column: fimmu-13-973935.nxml--HumanGSDMs
Caption: of gasdermins have been identified which have different roles in breast cancer respectively ( **Table 2**)  The introduction and features of GSDMsGSDMAGSDMBGSDMCGSDMDGSDME/DFNA5DFNB59
Genes (5): GSDMA, GSDMB, GSDMC, GSDMD, PJVK
